Paper: PMC8208936
Gene lists read by software from the paper's tables and supplementary files (Rummagene). Names were converted to human gene symbols, whatever the organism studied; row order is not kept.

Column: 210_2020_2044_MOESM6_ESM.xlsx-P2RX-Unnamed_1
Caption: (XLSX 53 kb)
Genes (9): CNN1, KLK3, KRT19, P2RX1, P2RX2, P2RX3, P2RX4, P2RX7, TH
